Paper: PMC9618190
Gene lists read by software from the paper's tables and supplementary files (Rummagene). Names were converted to human gene symbols, whatever the organism studied; row order is not kept.

Column: 12872_2022_Article_2882.nxml--Gene
Caption: 1 A. According to the screening criteria (P-value ≤ 0.05 and |β difference (∆β)| ≥0.**3**  Top 10 significant hypomethylated positions in Stanford-A AAD compared to healthy controlDAB2TBX1LOXL2SLC22A18ASIFI16ATP10AARHGEF6
Genes (6): IFI16, ATP10A, TBX1, LOXL2, ARHGEF6, DAB2
